Paper: PMC5411337
Source: Rummagene, which extracts columns of genes from supplementary tables. Genes are given as human symbols even where the study used another organism, and not in the table's order.

Column: v1.xml-Table_1-Gene_Symbol
Genes (5): COL6A3, SPON1, COL4A2, SPARC, COL4A1
